Gene lists read by software from the paper's tables and supplementary files (Rummagene). Names were converted to human gene symbols, whatever the organism studied; row order is not kept.

Genes (6): STAT3, TBK1, GPX4, HERPUD1, BRD4, HDAC9
Column: KEPI_20_2500949.nxml-Table_3-Target_of_action

Paper: PMC12064064
